Paper: PMC11261126 (part 3 of 3)
Gene lists read by software from the paper's tables and supplementary files (Rummagene). Names were converted to human gene symbols, whatever the organism studied; row order is not kept.

Column: mmc2.xlsx-H-Unnamed_0; mmc2.xlsx-H-ID; mmc2.xlsx-H-Symbol
Genes (698): DUSP28 NKIRAS1 SPATA2 ZNF613 TMEM62 ZSCAN16 C14orf93 LBHD1 SATB1 NDUFAF4 CDC37L1 TTI2 INTS13 CCDC127 SPG7 ZNF138 PSMD12 CFAP263 RAVER2 CRADD CCDC32 AP4E1 PPM1L PABIR1 PTPRK TMEM183A ZNF513 SAXO4 KRAS ANKRD42 LIAS TSEN2 MTMR14 LRP12 KCTD9 IQCH DNAJC16 KPTN PRRG2 SLC35E3 ZCCHC10 JADE3 LZTS1 SPMAP2 HOMEZ ZNF654 USP30 SFT2D3 TXNRD3 TRMT10C HELZ FBXO36 PIK3CA CENPC SMIM8 CHCHD6 SAYSD1 CBLL1 ZMAT3 ESCO1 ETV5 IFT74 NEK1 MED7 LRGUK MSH3 TMCO4 TERF2 TESK2 MR1 MRM2 RIC3 ZNF136 POGLUT3 CPNE8 LYSET CCDC28A OFD1 EMC2 YJEFN3 TMEM177 CPS1 ERI1 PIGZ KCTD6 DRC4 ARVCF SEPSECS ZNF155 DNAAF4 SLC2A11 ZNF260 MTG2 ZFYVE26 METTL22 DCBLD1 LRRC27 NLK STOX2 TSPYL4 PPCDC ZNF786 MYO5C SUV39H2 BOLA1 HAX1 MINDY4 FTCDNL1 SETD9 SNX16 VIPAS39 ZNF761 FGFRL1 TXNRD1 OCEL1 ZNF844 NDOR1 UBXN8 OXSM UTP25 SIAE TSLIG3C TUBD1 LIN54 CCDC117 RNF43 MTHFSD ZNRF2 FPGT GYG1 DCAF13 ARL6 NUDT7 TRMO CCDC22 MAP3K13 C6orf136 GPKOW TRMT1L PTDSS2 AMMECR1L ZNF606 LACTB ZNF443 DYNC2I1 PRPF40B RPP40 EPS15L1 ASB7 PLXNB3 PAAF1 OPA3 ZNF839 POLR3K GPN3 IFT52 ZFAND2A RAB3IP BMPR1A DYRK1B RABEPK SARS2 TMEM268 RBBP5 ACOT11 ZNF823 GATB TMEM120B IFT70A TBC1D22B LACC1 BRAF LAGE3 ZNF780A FOXK2 ZNF551 BPGM CEP70 TMEM87A PIGU KIF16B CIPC RUNDC1 CMPK2 ABRAXAS2 HMGCS2 TMEM60 C15orf40 ITGB6 CARF ACVR2B NPIPB15 MIOS NEDD4L BLOC1S3 LIG4 SREK1IP1 PDK2 ATP6V1G1 ADCK1 SMIM14 ZNF213 ZSWIM7 ZNF10 RAD51D PDIA3 CCDC159 LCMT2 LIAT1 C3orf62 SPACA9 LRRC28 DPM1 EXOC6 CLXN TIRAP TBC1D15 AFG1L PUS3 UPRT ATG10 BNIP1 SLC16A13 MUC20 TRIM68 TOPORS GPATCH3 APOM ZNF518A ZNF44 TXNL4B ZNF524 ZBTB22 CLP1 B3GALNT1 MIX23 POMGNT2 PAIP1 GULP1 EOLA1 ZNF212 SDSL UTP15 SMCR8 RPP14 FNDC10 SUGP1 CEP104 IMMP1L RIOX1 SUSD1 CSNK2A3 GALC ARHGAP8 ZNF585A PEX10 PLAGL2 WDR24 ETFBKMT ZNF143 ZMAT5 PLA2G15 TMEM150A LACTB2 MAPDA ANKRD46 TPMT IPO11 DCBLD2 COX10 TIMM8A SIAH1 TSTD2 FBXO33 EID2 RNF6 SLC10A7 PRDM10 ARFIP1 NUDT12 CDK8 AAK1 SYT7 ZNF8 RNF208 OPN3 CFAP44 HCN3 CARNMT1 ZNF211 TMEM144 ARHGEF16 CACNA2D1 PUS1 RECQL5 SLC27A5 LMLN APOO RBSN EXOSC1 GCHFR ADAMTS13 RASL11A MLH3 TMEM242 PIGK TMEM116 NAPEPLD ABHD11 SCML1 MINDY3 COG6 SAMD10 RNLS HSDL1 ELL3 IQCE VAMP4 FAM185A IKZF4 GNPNAT1 ZRANB3 SLC9A8 ABHD3 SLC43A1 GANC LIN7B WDR5B HEMK1 ADAT3 REXO4 SPHK1 WARS2 SDHAF3 LARGE1 SLC35A1 ZNF682 FAM149B1 UFM1 NFATC2IP PDCD2L DENND1B RAMAC GON7 DCLRE1C MMP15 PCGF5 EPB41L5 MLH1 TECPR2 IFTAP C4orf33 SHLD1 ORC3 TEX10 ZNF552 ZNF350 GSTO2 FAM221A SERTAD3 WDSUB1 CLBA1 MASTL NSMCE1 RSPH3 MYCBP TMEM128 LMBR1 NR3C2 ETV7 ZNF580 OR2A7 MAGOHB ANKRD36 MON1A WDR7 TFAP2B ISCA2 MOK KLHL8 USP18 TIGD2 UBOX5 GGCX PDF ILDR1 PARG SUPV3L1 CHML CHAC2 C1orf50 SORL1 DNAAF10 WDR19 ZNF649 DNAL4 ZFP62 TOMM40L ZNF765 METTL21A DHRS13 AP1AR DHX57 HHAT GPRASP2 BBS1 ZNF415 CENPS LDLRAD3 MORN1 CFAP410 ZDHHC24 ZDHHC1 TEX30 GLCE DENND6B ARV1 MAB21L3 RAD54L2 CHUK ZNF607 CAMSAP1 GABPB1 GXYLT1 ANKRD26 STAMBPL1 BLTP3A TPRN OTUD7B PPP1R16A STK26 ZNF668 ZNF554 ZNF23 COA5 FRRS1 AP5S1 FBXL6 ERCC2 CDK5RAP1 MMAA C9orf72 UBE2W DNAH1 NKAP ARMCX5 TIFA PRDM4 DYNLT2B ZFP3 BRF2 COQ6 MBTPS2 SLC36A4 QPCTL BLOC1S4 ST7L NECAB3 NT5DC3 EFNA4 CASD1 DCPH1 SETMAR WDR48 PLA2G6 MRM3 CDRT4 STRADB CFAP20 ZBTB45 QTMAN ARHGEF9 L3MBTL1 SPATA18 FLVCR1 PAQR6 ZSWIM1 TRMT5 FAM171A1 SP2 METTL14 BBS4 SF3B4 CDK19 SPATA2L NUDT13 SLC35D1 DNAJC25 ZNF282 GPATCH11 EIF3F SDHAF4 TIMM23 TXNDC16 NMNAT1 MTIF2 SFXN2 R3HDM1 PEX11G SLC35A5 ZNF222 MIER3 PTCD1 RFXANK SRRM1 C17orf58 CMC2 SWSAP1 POMT2 KDF1 BOLA3 KLRG2 DLST VPS50 HDAC8 DDX28 ZNF250 GINM1 MTRF1L TMEM187 FST RRP12 ANKS3 ANKMY2 NUDT15 RITA1 ZNF616 GPR180 NAGPA RTL8B STYXL1 TUT1 ZBTB33 PRMT9 ZDHHC4 DOLPP1 ECRG4 ZNF646 CATSPERG CCNG2 IDNK KLHL25 PPP4R3B CPLANE1 CASP9 RTN4IP1 INTS12 PJA1 DDX31 TBC1D13 INKA2 IRS1 HMGN5 SLC25A15 PIAS2 AMER1 THUMPD2 MTHFD2L UBALD1 KIAA1958 MEGF8 C7orf25 SNAPIN ZNF180 STOML1 ELP3 RBM41 RAPGEF2 SKIC2 MPHOSPH6 IGIP C1GALT1C1 LYRM7 POLR3A STYX NARS2 SAMD5 FANCF COQ3 PAIP2B LYSMD3 SEC22A TNPO3 MPV17 UQCC6 TRPM7 SNTB1 RFX3 ZNF576 FASTKD3 EPB41L4B NHLRC2 MMD PRSS16 LIN52 ZCCHC2 GDPGP1 TNFRSF11A ZNF253 RBM48 CCDC171 AGAP4 B9D1 GMEB2 LANCL2 PLEKHF1 INTS5 FCF1 DTWD2 FHIP2A ZNF550 NDUFAF6 ALG1 QRSL1 ADAT1 EHHADH ZNF174 ASB8 ARHGAP39 ZDHHC23 ANKEF1 NATD1 INO80C SLC9A1 WBP4 USP46 FUNDC1 ABHD15 UTP11 MUL1 RNF125 ZNF408 FOCAD USF3 POLR3F B4GAT1 RIMOC1 ZFY MED19 PGBD2 PRKN NEK4 PSTPIP2 AAMDC ZNF263 ATF3 NGRN ZNF707 C6orf163 SMG8 SAC3D1 DOHH TMEM218 YRDC MYPOP CCZ1 TMEM186 LYSMD1 MAP2K5 METTL25B RTL6 SNRPB2 POC1B FOXO4 GFOD1 GPATCH1 NEDD4 ZNF75D ARHGEF26 LIPT2 SYT12 TRMT9B PDIK1L DRC9 UBE2V2 ZNF736 UMAD1 OCRL ACADSB C12orf76 NDUFAF1 TMEM38B ZSCAN31 SLC29A2 NUBPL RCHY1 STK3 MAPK11 GMEB1 METTL23 ACTR6 NEIL2 PMM2 LARS2 ZBTB41 DUS4L CGREF1 TRIP4

Column: mmc2.xlsx-I-Unnamed_0; mmc2.xlsx-I-ID
Genes (349): PMM1 MVK CERS4 TLCD2 BDH1 MMAB ACO1 TFRC ALDH9A1 BCKDHB REEP6 EI24 GGPS1 PCP4L1 CYP2R1 PNPLA3 SEPTIN6 HACL1 BCAP29 FADS6 ECHDC2 PNPLA2 PDZK1 TLCD4 SEC11C DUSP4 ILRUN ABHD5 ELOVL1 TRMT44 ACSM6 PCBD1 MBOAT2 FABP7 AWAT2 HSD3B1 TALDO1 CDKN1A ACAA2 SGPP2 SRD5A1 GLRX MYL12B HSD11B1 HADH EGR3 ATP6V0B AP1S1 ATP5F1A XYLB ACSS2 VKORC1L1 DOP1B PON3 ANKDD1A ROS1 AGPAT1 HMGCL DHRS9 PCTP TMED5 SLC50A1 ABHD14B G6PD DHRS3 RETREG1 PDZD2 ETFA ME1 INSR UQCRQ MPC2 PRXL2A ALDH6A1 ACY1 PLEKHH1 GLRX5 MYLK THRSP CRACR2B MAP2K1 SEPTIN11 CIB1 ACSBG1 TMBIM6 FDPS ACAT1 RAP1A ABHD12B ACOT4 PGRMC2 SLC25A35 FA2H PANK1 CLSTN3 DNAJA4 PXMP2 RDH11 STARD4 ADTRP DUSP16 TM7SF2 ZNF117 KNSTRN UNG PIK3C2G TSKU RAB5IF SELENOS CHP1 PLA2R1 GGT6 RNF167 TLCD1 N4BP3 TMED3 PLIN5 GK5 TTC39B ELOVL5 ACADVL ZNF675 FITM2 MGST1 ANO10 CPEB4 RNF128 BRI3BP FDFT1 SERPINE2 PPARA FKBP5 PPARG CHI3L1 MOGAT1 PCYT2 HACD2 TMCC3 UPB1 AGPAT3 ACSS3 TPD52L1 MOCS1 PIR PMVK TMEM41B ERV3-1 ACSL3 DDIT4 TMEM164 PM20D1 ST6GALNAC4 NTAN1 ACP6 AZGP1 PNPLA5 FOXC1 ECI1 IL17RC AXDND1 ECH1 SOAT1 HILPDA CNIH1 SCD VAT1 TMEM33 MSRB1 SLC39A8 CBX4 ALDH3B2 ECHDC1 GLDC ACAT2 IDI1 ACOT2 AACS SGK2 DECR1 ACAD9 GNPAT SMIM20 CRAT SLC25A11 APOC1 RTN4 PPARGC1A PLIN3 PLIN2 NQO1 GHITM AWAT1 LDHD CYP39A1 NSDHL PNLIPRP3 SLC27A2 NQO2 CPT2 IRX6 SLC25A1 GPD1 KRT4 UBQLN1 BCAT2 MVD FAR2 DCXR ETFRF1 PKLR FAH CFAP107 PECR RNASET2 ISOC1 CYP4F8 INSIG1 SLC41A1 SAMM50 AKR1A1 MSMO1 DHRS11 LY6E CDV3 KRT7 CCDC86 APOE SRD5A3 GSTZ1 TTC38 LAMTOR1 PEBP1 EBP IDH2 PGD MCCC1 UBIAD1 TKT GK H2AC6 H2AJ HIBADH MOGAT2 WNK2 LPCAT3 PSMA4 HMGCR CIDEA SFXN3 LPIN1 PTPA C1orf122 BET1 SEC14L6 FAM3C STAP2 GPT2 ME3 PLAAT3 TMEM97 DTX4 ACAD8 BSG ACOX3 PSMA5 ZNF254 AMACR TMEM91 NADK ACOX2 FAHD2B PDHA1 MUC1 PPM1K DHCR24 MECR BLVRB PNLDC1 ACAA1 CPD HLCS SCARB2 ZBTB44 PXMP4 MFAP3L DBI PGP FADS2 AADACL3 LRG1 SLC46A3 ELOVL3 OAS1 PLIN4 DGAT2 SLC35A2 SC5D SCP2 ACLY DHCR7 NDUFC2 RETSAT ACADM RBM47 PGRMC1 RMDN3 PEX11A DGAT2L6 PCCB PEDS1 FASN PSMB5 NADSYN1 GAL FBP1 CEACAM1 PIK3R3 ACACA FADS1 SMPDL3A SAR1B CYB5A GPT KRT79 KLHDC8B PEX19 DHRS7B ETFDH ZNF43 GPX3 MPC1 CLMP MIGA2 GPX4 CYP51A1 RAB1A SEPHS2 ERG28 OLAH ACSL1 ACSM3 SPRTN BSCL2 FAM219B CD36 SNX13 IFRD1 ZNF493 BCAP31

Column: mmc2.xlsx-I-Symbol
Genes (345): FADS1 PEX19 PSMA4 APOE SCD CLSTN3 SMPDL3A ISOC1 BRI3BP ELOVL3 TFRC ABHD14B STARD4 PON3 RTN4 RBM47 GLRX PPM1K ACSS3 OLAH FKBP5 MBOAT2 PNLDC1 NSDHL ECH1 ZNF117 ACOX2 AWAT2 BET1 ANO10 TTC39B HADH SEPTIN11 CYP2R1 ACY1 C1orf122 XYLB PCTP INSR PTPA UQCRQ SEC14L6 SLC35A2 IL17RC ACSL1 PPARGC1A ILRUN BDH1 TLCD1 CFAP107 LY6E GSTZ1 DHRS3 AGPAT3 FITM2 KRT4 CIDEA BSCL2 GPX3 BSG MVK SOAT1 FAHD2B ACAA2 DHCR24 TMEM33 ERG28 GGT6 CLMP EI24 PECR FA2H FASN ETFA MCCC1 PDZD2 HMGCL PNLIPRP3 TTC38 LRG1 DHRS9 CYB5A ATP6V0B SLC25A35 MPC1 IFRD1 BCAP31 ACAT1 PCBD1 MYL12B FDPS PMM1 PSMB5 CNIH1 UBQLN1 AGPAT1 DGAT2 PRXL2A AMACR FADS2 TLCD4 CEACAM1 NQO2 CIB1 MIGA2 ALDH3B2 PLIN4 ACOT4 ACACA CPEB4 PCP4L1 RNASET2 TMEM97 PEX11A CYP4F8 GNPAT HIBADH PLAAT3 TLCD2 DHRS11 RETREG1 KRT7 SGPP2 FAM3C BCAT2 PSMA5 ATP5F1A ECHDC1 PIK3C2G SCARB2 AADACL3 ACOT2 DUSP16 AXDND1 ACSM3 ZNF493 ERV3-1 TMEM164 PLA2R1 GPT2 BCKDHB ACSM6 SC5D ELOVL1 ABHD5 PANK1 GPX4 ME1 AZGP1 DBI NADK HACL1 RAB5IF CBX4 NDUFC2 SLC25A11 AACS PCCB SFXN3 STAP2 KNSTRN CDKN1A ZNF675 ACSBG1 LPCAT3 GPT PEDS1 ROS1 MOGAT1 APOC1 DHRS7B GK5 FBP1 MPC2 GPD1 PGRMC2 G6PD AWAT1 OAS1 WNK2 SLC41A1 ME3 FABP7 CHP1 NQO1 CCDC86 TMED5 MSRB1 NADSYN1 PDZK1 PPARG HSD3B1 UPB1 IDI1 MFAP3L TALDO1 HMGCR GK TRMT44 SEC11C VKORC1L1 FADS6 TMED3 TSKU TMEM41B ACAD8 FDFT1 HACD2 BLVRB SERPINE2 SAR1B SEPTIN6 CPT2 ETFRF1 GLDC PCYT2 SPRTN MOGAT2 SNX13 REEP6 THRSP FOXC1 MAP2K1 PNPLA5 ZBTB44 N4BP3 DTX4 ANKDD1A SLC39A8 ACAT2 ACAA1 CD36 AKR1A1 DOP1B ETFDH PPARA PXMP4 ADTRP HILPDA GGPS1 EGR3 SCP2 DUSP4 ALDH9A1 CYP51A1 ELOVL5 PXMP2 GAL DNAJA4 PKLR CERS4 ACO1 NTAN1 ACLY SEPHS2 KRT79 ACADVL EBP CRACR2B TM7SF2 CYP39A1 TPD52L1 DHCR7 PMVK ACADM BCAP29 FAM219B FAH TMBIM6 UBIAD1 MYLK SLC50A1 MSMO1 FAR2 MMAB IDH2 AP1S1 PEBP1 RNF167 SMIM20 MUC1 ACAD9 TKT PGRMC1 MOCS1 DECR1 MECR DGAT2L6 CPD MGST1 CRAT SAMM50 PLIN3 ZNF43 INSIG1 RNF128 PIK3R3 ECHDC2 PLEKHH1 PLIN2 KLHDC8B PGD GLRX5 SELENOS ACSL3 HSD11B1 CHI3L1 IRX6 LAMTOR1 TMCC3 SRD5A3 RAB1A VAT1 CDV3 PM20D1 ECI1 UNG RDH11 ALDH6A1 PNPLA2 RMDN3 RETSAT PGP DCXR PLIN5 GHITM SLC46A3 SGK2 ABHD12B PIR ACOX3 ACSS2 DDIT4 SLC25A1 SLC27A2 PDHA1 PNPLA3 ACP6 ST6GALNAC4 MVD HLCS LPIN1 SRD5A1 RAP1A LDHD

Column: mmc2.xlsx-J-Unnamed_0; mmc2.xlsx-J-ID
Genes (551): VSNL1 BHLHE40 PLCB3 PRR7 MARCHF7 BCL2L2 CDC42BPB NFATC2 CNEP1R1 CD9 EXOC3 CYP4X1 KPNA2 DAPK3 UBA1 RGS12 SLC6A11 LEO1 FUT1 CAMKK1 CKB EXOC6B S100A11 KY LRCH1 RCC2 TP53AIP1 MGLL SH3PXD2A TPGS2 TNFSF10 PGAP4 LTB4R2 MAP3K20 LAMC2 DCUN1D1 RAC1 PTPRZ1 PCNX3 PDCL3 ATP11B MIDEAS LTB4R RNF126 POLR2A PLEKHG3 LPAR5 SAP30BP ZNF598 SLC44A1 FGF11 CD2BP2 DSC3 CCL20 RNF20 TNFRSF18 KRABD3 MCF2L PITPNM3 PGK1 HDAC3 AP2A1 ALDH3A1 MINDY2 DR1 MYO19 C21orf91 CTNND1 MMP7 RCAN3 CTNNA1 EYA2 HECA NMU NFATC1 SDC4 LYSMD4 PPP2R5B NOTCH3 CYP27C1 TRPM1 TUBB6 MAGI1 SPTLC2 SYNGR2 GPRC5C EPHB2 PRCC LRRFIP2 PLSCR3 SWAP70 DSG3 ZNF562 LRRC59 GNB4 TUBG2 SREBF1 HYAL1 POU3F1 RAB35 CLCA4 PRRG4 CNN2 HAS3 SOX4 CRLF3 MGAT5 DEFB4A NCS1 ATP10D PTBP3 LTBR SUSD6 PACSIN2 RNF19B B3GNT5 MPI HDAC4 MMP28 CD207 EGR1 STXBP1 CELSR2 PPFIBP2 STRN3 RNH1 HGS TNFRSF21 EIF4G2 CORO2A CAPN15 TSPO ENO1 SPPL3 MEAK7 SLC16A1 RHBDF1 KDM7A ARRB1 PPP2R3A GCNT2 TLCD3A PLXNA1 ATP11A TFCP2L1 SACK1C KATNB1 TMEM132A TRAF7 TET2 ANKLE2 FHDC1 SLC68A1 ARHGEF12 ATP1A1 GALNT18 KCTD15 FAM91A1 FBXW11 PLS3 CD164L2 RABEP2 CD1A CLIP4 PPFIBP1 HSD11B2 TENM2 S100A3 TANC1 MARVELD3 NKD2 HR TRIM4 DNMBP LIMK2 TNFRSF19 E2F2 TYMP TAX1BP3 CERS6 TCN1 KHNYN NCF2 MORC3 CHFR SEMA4A NRG1 PIAS3 BTG3 ARRDC3 RRP1 DAPL1 PLD2 EFHD2 GPC2 GFPT2 KCTD17 HSD17B1 PTGES SAMD8 NAPRT KLF10 LCMT1 ENTPD7 SIPA1L3 IGFBP3 GTF2F2 TSC22D4 PARD6G RALA KRT15 TRIM25 BARX2 FRMD6 GBP6 EVA1C CAPN1 INKA1 DIP2A REXO2 PID1 STEAP3 CACHD1 MAP2K7 COL17A1 B3GNT8 SYPL1 DHX8 ENAH PAPSS1 RASSF3 DBNL R3HDM4 TENT5B WDR45B BTG2 MTSS1 SAMD1 WNT10A CBR1 CDC42EP1 HLA-DQB2 CORO1C MIF NFKBIZ DIP2B VANGL2 DARS1 SELENOW RIPK4 TSNARE1 AMOTL1 PAK6 KCTD10 PTN RHBDF2 RCOR1 RNF149 GOLGA7B HIVEP3 TNIP3 KRT5 REPS1 PFKP MAPRE2 DTX2 CLIC1 EZH2 ASPG WNT4 MORC4 FSCN1 MAP3K1 DOT1L NDE1 MICALL1 LPAR3 PPIC FBXW7 CKAP4 SLC38A5 PA2G4 SLC35F6 SUSD4 SH3BP1 CBLC MFSD2A PLPPR2 KAZN CYP2S1 KLHDC7B CLEC7A SGMS1 PDK1 CD109 NRIP1 GNAI1 NCK1 DOK4 PARD3 DYNC1H1 SRC RNF19A DEGS1 KIF21A P2RY1 AKR1B10 BAP1 JUN TP63 SEMA3C RNF187 MACO1 GRN PODNL1 CXCL16 CNOT2 IKBKE PLAT TMOD3 CAPNS2 PSD3 MPZL2 SEMA6A PLCH2 TPD52 PALD1 IFI27L2 OTUB1 CEP350 GABRE BICDL1 SEMA4D RNF207 UBAC1 JAG1 PLEKHA7 HES2 MYO10 EFNA1 NGEF C1QTNF12 MAP3K6 FCGBP SNX24 ADAM17 SLC2A12 PRRC1 BRME1 SLC38A1 ELMO3 CHD7 CTNNB1 PDZD8 CDH3 FZD7 ANKRD13D VPS13D EPN2 MFHAS1 SNPH NES IL4R SCAMP2 ABCC1 SEMA3F DDX41 AEBP2 MALT1 FAM114A1 MLANA RBX1 TCEAL8 GPX2 MAP4 CELSR1 KIZ CHP2 H3-3B ETV3 RCAN1 SOSTDC1 F2RL1 PLD1 CARHSP1 DYNC1I2 NUAK1 HLA-DQA2 TNK2 PKIA PROCR SH3RF2 DENR MUC4 RAB7B HSPA2 PPM1J MYO18A GALNT6 ORAI1 DLG1 PALLD IDH3A JMJD7 SEMA4B MINK1 PLP2 C1orf198 GSTA4 GGH TTC22 FXYD3 PYGL NRAS CC2D1A ZNF385A NDRG4 STRIP1 EEA1 SLC6A9 RBP1 SKIL ZC2HC1A ARHGAP28 SH3BP2 TMEM65 FZR1 NYNRIN PTPN13 ATXN3 TPBG CDHR1 TCHP SPATS2L PPP3CA OLFM2 ANXA4 UBR4 WDR47 PCYT1A SSH3 CASP4 AHRR WNT5A FOXO1 C1orf21 P2RY2 TCEAL9 DOC2B STX11 HDGF RAPH1 RASSF10 BIK RASD1 CADM4 FBXO42 ACTN4 EIF4A3 NFE2L2 KIFAP3 DUSP11 MIB2 GATAD2A ZNF394 DCAF15 EPHB6 TPPP USP25 ABR ATRNL1 STC1 THBD ACVR2A BAG1 ZNRF1 P4HA2 JPT1 FOXE1 ARHGEF19 MAP4K5 PMEL SCO2 DTD1 EHD4 PRKX PLEKHF2 PTPN23 SH2D4A PRKCD GLUL EIF4EBP1 RALB DUSP22 PRICKLE2 VMA22 ABCC5 LSS PON2 TFAP2A GSTP1 RALBP1 MACROH2A1 SIRT7 CEBPG CACNB4 ABCA5 PPARGC1B RNF139 GRK2 PGM2 IGSF3 ESS2 C14orf119 HDAC1 VPS53 EML4 FBXL19 ACTR3 OSBPL3 CD44 PYCARD ZC3H12C PLK2 LSR HDAC5 CCL27 STK38L RDH16 TBC1D8 NRARP ADAP2 RUFY2 AP1G2 S100A2 PRICKLE1 WNT7B CAMSAP2 AFAP1L2 CACNB1 FGFBP1 HK1 LYNX1 NELL2 SAMD9 NOS1 RASGRP1 FOXN1 CA12 GPC1 SGK1

Column: mmc2.xlsx-J-Symbol
Genes (545): CD109 SUSD4 TSC22D4 PCYT1A NGEF TRPM1 FBXW11 SLC16A1 SREBF1 ANKLE2 NELL2 PPP2R3A MORC4 SPATS2L HAS3 GSTP1 USP25 CXCL16 LPAR5 FAM91A1 RNF207 EPN2 FGFBP1 FBXW7 PSD3 MAP3K6 KCTD15 NDE1 CHFR TBC1D8 DOC2B LPAR3 HSPA2 ZNRF1 CACHD1 LEO1 RBX1 GCNT2 TSPO DSC3 KHNYN UBA1 P2RY1 ARHGEF12 DCAF15 DAPK3 CTNNB1 RAB35 EHD4 PCNX3 TPD52 BCL2L2 NAPRT CD1A INKA1 COL17A1 DLG1 SPTLC2 LTB4R2 HDAC3 F2RL1 P2RY2 SEMA4B FUT1 ELMO3 EYA2 KATNB1 SLC6A9 RBP1 SCAMP2 GNB4 VPS13D CD164L2 CLCA4 NFE2L2 CACNB4 FHDC1 RAC1 OTUB1 EIF4A3 PLEKHG3 TTC22 EML4 GLUL P4HA2 PYGL TP53AIP1 DUSP11 CD44 HLA-DQA1 TNFRSF21 TUBG2 ZNF385A BIK THBD SIPA1L3 BICDL1 SOSTDC1 STXBP1 LSR TMOD3 RGS12 MAGI1 PA2G4 MIDEAS MAP3K20 ABCA5 ARRDC3 PDCL3 DEFB4A FBXL19 EXOC6B RNF139 PGK1 OLFM2 MIB2 FOXN1 ADAP2 HYAL1 LIMK2 B3GNT8 TFCP2L1 VSNL1 RNF20 ATP11A AP2A1 NFATC1 PLCB3 MORC3 HIVEP3 CYP2S1 MALT1 PLEKHA7 PLPPR2 RALA PACSIN2 PPFIBP2 PAK6 SAMD1 BHLHE40 KIF21A BTG3 GATAD2A ASPG RABEP2 ENAH RNF19A PLEKHF2 HDAC1 ABCC5 SELENOW PALD1 MPZL2 ATP1A1 CD2BP2 CELSR1 LSS RAB7B CARHSP1 CLIP4 BTG2 MEAK7 CNOT2 E2F2 HECA PDK1 CADM4 PLCH2 POU3F1 RNF19B FXYD3 GALNT6 EXOC3 TRIM25 LTBR ZC3H12C LYSMD4 PMEL CA12 CKAP4 EIF4EBP1 SIRT7 AHRR KRABD3 NFKBIZ TET2 MPI DR1 GBP6 PRKCD CAPN1 CORO1C ABR PON2 ZNF562 LCMT1 BRME1 PRKX KCTD10 WDR45B DEGS1 SEMA3C RASSF10 SWAP70 CELSR2 RHBDF2 MFHAS1 TCN1 WNT4 TRAF7 JPT1 PITPNM3 AMOTL1 STRN3 RIPK4 CNN2 LRRC59 R3HDM4 VANGL2 C1orf21 TCHP NCF2 CD207 STK38L SGK1 MMP7 RNF149 KLHDC7B ATXN3 CCL20 LYNX1 CHP2 ANXA4 LRCH1 HGS ZNF394 VPS53 NES RRP1 PARD6G SH3PXD2A PAPSS1 DUSP22 MARVELD3 ACTR3 CBLC ZNF598 MYO19 SNPH KRT15 KDM7A KY S100A11 RCC2 RASSF3 PPARGC1B SLC38A1 NRARP MACO1 TYMP PTPN13 TSNARE1 PPP3CA AEBP2 SLC38A5 PIAS3 ARHGAP28 MFSD2A DYNC1I2 RALB SOX4 IL4R TANC1 DOK4 DNMBP PTPN23 CAMKK1 CEBPG GFPT2 LRRFIP2 CAMSAP2 MAP4 PARD3 DTD1 WDR47 RCAN1 PDZD8 PGM2 VMA22 CC2D1A SPPL3 MCF2L UBAC1 EVA1C DCUN1D1 ATP11B SYNGR2 DSG3 RAPH1 CD9 ALDH3A1 HDAC4 SLC2A12 NFATC2 MAP4K5 IFI27L2 PFKP TENT5B RNH1 DENR PLXNA1 SEMA6A DOT1L ETV3 C14orf119 WNT7B CDC42BPB GPX2 IGSF3 DBNL CORO2A MTSS1 GPRC5C MIF CYP4X1 PALLD CYP27C1 DIP2B IDH3A WNT10A GPC2 RHBDF1 SH3BP1 MICALL1 PPM1J DTX2 SNX24 TPPP PRRG4 TLCD3A NUAK1 HDAC5 EPHB6 SAMD9 SSH3 ENTPD7 SCO2 CACNB1 GOLGA7B JUN PLSCR3 TAX1BP3 TPGS2 HK1 B3GNT5 GNAI1 SLC68A1 MAPRE2 NCS1 KAZN CDHR1 ENO1 EFNA1 FCGBP KRT5 MMP28 MYO18A PODNL1 OSBPL3 AP1G2 HSD17B1 KLF10 JMJD7 ABCC1 SAMD8 PLD2 REPS1 TNFRSF19 PRR7 TNK2 ARHGEF19 LTB4R CTNND1 MAP3K1 TCEAL9 NYNRIN MINK1 PPFIBP1 TMEM132A SKIL FZR1 DDX41 PRICKLE1 SUSD6 FGF11 TPBG PROCR EEA1 RCOR1 C1QTNF12 FZD7 PTN CCL27 FBXO42 STEAP3 SEMA4D NOS1 RASGRP1 CDH3 ESS2 PYCARD SLC35F6 AKR1B10 PRICKLE2 PRRC1 TP63 CEP350 NRG1 PLP2 ORAI1 PLS3 TRIM4 NRIP1 RASD1 ACTN4 SH3BP2 FSCN1 HSD11B2 TNIP3 GTF2F2 SH3RF2 NDRG4 STC1 RNF187 NMU SRC STX11 MINDY2 GPC1 ATRNL1 RALBP1 TNFSF10 RCAN3 SLC44A1 TCEAL8 FAM114A1 SAP30BP GRK2 CERS6 CNEP1R1 ADAM17 TENM2 PKIA EGR1 CAPNS2 POLR2A KIFAP3 ARRB1 ACVR2A HLA-DQB2 DIP2A SEMA4A SLC6A11 RUFY2 C21orf91 NCK1 STRIP1 EIF4G2 MYO10 PPP2R5B GALNT18 DAPL1 RDH16 MLANA CHD7 UBR4 SACK1C C1orf198 ATP10D CKB IGFBP3 KIZ MGLL REXO2 CDC42EP1 GSTA4 S100A3 MUC4 FOXO1 GGH PTGES CRLF3 GRN S100A2 ZC2HC1A TUBB6 PTPRZ1 CASP4 CAPN15 MAP2K7 HES2 JAG1 MGAT5 NKD2 CTNNA1 HDGF ANKRD13D SGMS1 PTBP3 HR PLAT NRAS EPHB2 SEMA3F PLK2 PLD1 GABRE TFAP2A BAP1 SYPL1 LAMC2 SH2D4A CLIC1 NOTCH3 EZH2 KCTD17 SDC4 FOXE1 PID1 PRCC DYNC1H1 KPNA2 BARX2 EFHD2 CLEC7A BAG1 RNF126 IKBKE AFAP1L2 WNT5A TMEM65 TNFRSF18 CBR1 FRMD6 PPIC
